Paper: PMC12284193
Gene lists read by software from the paper's tables and supplementary files (Rummagene). Names were converted to human gene symbols, whatever the organism studied; row order is not kept.

Column: 41598_2025_12346_MOESM2_ESM.xlsx-Supplementary_Tabble_3-Unnamed_1
Genes (672): GABRA4 MAP1LC3C BRS3 ATG12 PNOC PRL CHRNG GZMA NMUR2 RPTOR CHRNA3 RRAS PPP1R12B COL9A3 SRC GABARAPL2 SH3GLB1 NPY2R QRFPR RLN3 AVPR1B CAV3 GABBR1 MTOR RAF1 BUB1B-PAK6 PPP1CA NTSR1 GRM6 NTS IRS2 TAAR6 LAMC1 NPY4R VIPR1 GSK3B ACTG1 DRD5 MAP1LC3A PTK2 MAPK8 TAC3 S1PR5 UTS2R TAC4 GABRQ COL4A5 SSTR5 PRKACA PDGFC MAPK3 MYLK2 TAAR2 LAMC2 BIRC6 MCHR2 MET GRIN3A VAV3 ADRA1A GPHB5 GRIK2 GABRP PAK5 NPFFR1 IRS1 GRIA4 S1PR2 ADRA2A CHRNA2 TAX1BP1 UBB CALCRL CHRNA6 TBXA2R TRH HTR5A ITGA9 VCL DDIT4 ARHGAP5 PIK3CD PATE1 P2RX5 STX17 PPP1R12A P2RY8 ITGAV RUBCN ATG7 THBS2 VEGFD TAAR9 SSTR4 ATG9B TAAR8 BECN1 GABRB1 LAMA3 COL6A6 ULK2 TNC GHSR DEPTOR GRIA1 RHOA GRM4 LAMB2 GNRH2 GRID1 NRAS MCHR1 VAMP8 P2RY6 CTSB DRD1 GIPR HTR1E HTR1A DAPK1 GHRL ITGB5 VPS16 COL4A2 THBS4 COMP VEGFC GABRA3 PRKCA P2RY10 RAP1B INSL3 NPBWR2 COL1A1 PDYN BCL2L1 ITGB4 HTR2B MC2R GABRG2 PRKCB WIPI1 CCK ROCK1 RASGRF1 COL9A1 ITGA7 LAMP2 CAPN2 F2R RRAGD GRIN2A ADCYAP1R1 TRPV1 TSHR F2RL1 RPS27A PDGFB RAC1 PAK3 EMP1 ITGB1 BIRC2 RLN1 TLN2 CNR2 CHRNB1 GRIN2B DOCK1 ITGA5 CRHR1 FLNC ATG9A KRAS GABBR2 PIP5K1B UBA52 PRKAA2 CHAD GPR83 ADRA1D PTGER4 AGTR2 SOS2 ADRA2C THBS1 GALR1 IRS4 CCKAR EMP2 C3 AKT3 PRLH PPP1CB CRHR2 OPRK1 PIK3R3 GRIN1 WDR45 ATG2B GLRA2 P2RY4 GPR156 CGA CHRNB2 DAPK2 C5 PAK4 IAPP CHRNA4 WDFY3 VPS39 P2RX3 CFLAR PTH2R PARVA GABRG3 FN1 TSC1 PARVG GRB2 MC4R FPR1 MLNR CALCB PTGDR TANK ADORA1 IGF1R AVPR2 BCAR1 C9orf72 HRH1 HIF1A TNN PIK3R1 COL6A5 ITGB7 HCRT LAMA2 CALCA SHC4 PLG MTNR1A ITGA2B DRD3 CTSL CYSLTR2 ITGA10 COL4A6 HTR6 P2RX2 BECN2 ATG101 CHRNA10 PRKCG LPAR4 LAMA4 GLRB MTNR1B WDR41 CHRM1 AKT1 VAV1 RRAGA TSHB CHRNA5 HCRTR2 ADCYAP1 PDPK1 LPAR2 UCN LEPR GRM3 CHRNA9 MYL10 BDKRB2 ADRA2B PAQR9 QRFP WIPI2 CRK IBSP BIRC3 AVPR1A TP53INP2 ERN1 FLT1 GRIK3 NPBWR1 GRM1 COL6A1 FLT4 P2RX1 RAPGEF1 CSH1 ZFYVE1 PRLR PTAFR F2 OPRL1 GRPR HTR2A ITGA1 EPG5 ITGA2 RXFP3 HCRTR1 GABRA2 NR3C1 MC5R MYL11 PPP1R12C ATG4D CCND2 WDR45B ITGB6 PARD3 PIP5K1C EDN3 CHRM3 ULK1 MAPK10 GALR2 BAD EDN2 GABRA6 GABARAP CAV2 GLP1R MAPK9 GABRG1 P2RY13 MRAS ADRB2 MYL5 HTR1F NMBR P2RY14 MAP1LC3B2 PDGFRA ITGA8 PIK3C3 COL6A3 PTEN OPTN AMBRA1 APLNR SSTR1 GABRA5 CALCOCO2 RRAGC RLN2 RAC3 MAP1LC3B F2RL3 CHRM4 SLURP1 GRM8 STX7 INSL5 LPAR1 GRIK1 THRB THBS3 EIF2AK4 PRSS1 GHRHR PDGFRB GNRH1 KDR GRM5 PRKAA1 RELN NRBF2 SUPT20H ATG2A GH2 HGF PATE2 LAMA5 CDC42 GRIA2 CCND1 KISS1R ACTB MC3R SOS1 YKT6 AKT2 LAMA1 DAPK3 LEP ATG4A P2RX7 RHEB GALP INS BRAF VGF FYN ITGA6 NPVF UCN3 LTB4R CSH2 LAMB3 RB1CC1 DIAPH1 HTR7 MAP2K2 GAL RPS6KB2 GABRB3 COL4A3 VIP ADORA2A ACTN4 PRKCQ SHC3 LYPD6 PRKCD NPFFR2 PTGER3 IGBP1 ATG16L1 CAV1 PRKACG FLNB HMGB1 PLEKHM1 GORASP2 GRIN2C CHRM5 GH1 RAB8A ERBB2 GHR VTN HTR1B GABARAPL1 EIF2AK3 CHRM2 GABRR1 COL1A2 COL2A1 CHRNB3 MC1R PIK3R4 MAPK1 CHRNE PTH1R MAP2K1 PPP1CC UCN2 BDKRB1 NMS HRH3 ITGA4 CTNNB1 S1PR1 PAK6 GRIA3 ITGB8 MTMR14 PRAP1 HTR1D KISS1 LYNX1 LHCGR CALCR GCG HTR4 MYL9 ADRA1B ILK AKT1S1 ITGB3 HRH2 S1PR3 UVRAG NBR1 RAP1A TNXB CHRND LTB4R2 PPP2CA GORASP1 NPY MTMR4 VAV2 ATG16L2 P2RX6 SQSTM1 ADORA2B TRAF6 PTGFR OPRD1 SSTR3 SCTR ROCK2 TAC1 TAAR1 CYSLTR1 MTMR3 THRA VASP SSTR2 RAB39B PARVB PAK2 MAP3K7 GRID2 C5AR1 COL6A2 CORT ITGA11 TACR3 ARHGAP35 PAK1 VEGFB ADRB1 P2RY1 GABRD EGFR CRKL FSHB PGF PRSS3 PRLHR MLN SNAP29 RPS6KB1 ATG4C GABRE C3AR1 FLNA ATG3 ATG13 GRM7 ADORA3 VIPR2 NMUR1 EDNRB ATG14 PGRMC1 GPR35 GRIN2D CCND3 SMCR8 PDGFD EDNRA RAC2 OPRM1 SHC1 FPR3 DRD2 TAAR5 ITGA3 F2RL2 GABRA1 S1PR4 GHRH COL4A1 GABRR2 PRKACB RRAGB GLP2R CCKBR PAQR6 VPS18 MYLK4 HRAS GLRA3 LAMC3 ZYX TBK1 LYPD6B RAB7B GRIK4 HRH4 MYL12B MYLK PIK3CB XIAP PXN ATG4B AGT VWF JUN KNG1 PDGFA VPS11 EIF2S1 PTGER2 TRHR BCL2 RXFP2 GRIK5 CTSD GPR50 SPP1 VEGFA P2RY2 ADM2 GRIN3B STK11 RXFP4 CTSG AGTR1 ACTN1 IGF1 EDN1 TNR LPAR3 PIK3CA SHC2 VPS41 VMP1 PIK3R2 GABRR3 CHRNA1 LAMP1 ATG10 TMEM97 CNR1 TACR1 CHRNA7 FSHR BNIP3 MYL12A RXFP1 GRM2 LPAR6 NPY5R LAMB1 PPP2CB RAB1A VPS33A MYL2 FPR2 UBC CHRNB4 UTS2 PENK NPSR1 RRAS2 NPY1R RAB33B TLN1 MYL7 LAMB4 MLST8 CAMKK2 HTR2C COL9A2 ATG5 GLRA1 TACR2 ADM MYLK3 ITPR1 P2RX4 P2RY11 COL4A4 GNRHR GABRB2 RAB7A TSC2 EGF PIP5K1A ELK1
